Paper: PMC4811767
Gene lists read by software from the paper's tables and supplementary files (Rummagene). Names were converted to human gene symbols, whatever the organism studied; row order is not kept.

Column: elife-11288-supp1.docx-1-Gene_Symbol
Caption: upon NIFK overexpression was subjected to Ingenuity Pathway Analysis (IPA) and MetaCore database analysis (**Supplementary file 1A**)  (A) Gene signatures regulated by lipofection-based NIFK overexpression in PC13 cell were listed.(B) Signature alternations after lentiviral-based NIFK overexpression in PC13 cell were listed.DOI: http://dx.doi.org/10.7554/eLife.11288.023
Genes (149): ABCB9, ACTA1, ADARB1, ADCK5, ADRA1A, BCL2, BMAL2, BMP8B, CAPNS2, CASP10, CC2D1A, CCDC13, CCDC93, CD47, CD86, CFHR4, CHMP1B, CIMAP1B, CLCN5, CLEC2L, CLK4, COL14A1, CREB5, CRNN, CSNK1A1, CTU2, DIPK1B, DLG1, EIF4E, EPB41L4A, ERAP2, FAM161A, FAS, FBXO9, FIGN, FOS, FOXA1, FRRS1L, FUS, FXYD2, GDAP1L1, GGA1, GIMAP1, GKAP1, GMPR, GPR78, GSTA4, H2AC15, HCN1, HORMAD2, HUWE1, IL18RAP, IMMT, KDM6A, KLK2, KRTCAP2, LAMC3, LRP2BP, LSM11, LTBP4, LUC7L3, LYZL6, MACROH2A1, MAGI1, MBD4, MED26, MEIS3, METTL22, MMAA, MORF4L2, MPDU1, MPRIP, MTRFR, MYCT1, NALF1, NAMPT, NASP, NHLRC3, NIFK, NKX1-1, NLRP1, NMNAT2, NOC2L, NOL4L, NSFL1C, NT5DC2, NUP188, OSTM1, PATJ, PCBP2, PDE9A, PDGFC, PEG3, PHKA2, PLEKHG7, PLXNB1, PMS1, POLN, POLR3G, PPARA, PPIA, PPM1H, PSMB8, PTPRG, RAMP3, RBM25, RCOR3, REV3L, RPL17, RSAD2, RSRP1, SERPINB6, SGSM2, SH3YL1, SIM2, SIT1, SKI, SLC24A2, SLC35G1, SMARCC2, SMCR8, SMG1, SNRPA1, ST7L, STARD8, STK4, SUGCT, SYT15, TCF4, THAP2, TMEFF2, TMEM107, TNFRSF25, TOR1AIP1, TPR, TREML1, TTC23L, TXNL1, VCPIP1, VWA5A, WDR88, ZNF175, ZNF224, ZNF254, ZNF467, ZNF577, ZNF704, ZSWIM4, ZXDC
